Gene lists read by software from the paper's tables and supplementary files (Rummagene). Names were converted to human gene symbols, whatever the organism studied; row order is not kept.

Genes (10): COL6A3, FHOD3, FJX1, GAS6, GNG4, IGF1, PHEX, TTN, VEGFC, WIF1
Column: 408_2025_Article_814.nxml-Table_1-Unnamed_0

Paper: PMC12033178
